Paper: PMC12364543
Gene lists read by software from the paper's tables and supplementary files (Rummagene). Names were converted to human gene symbols, whatever the organism studied; row order is not kept.

Column: gkaf756_supplemental_file.pdf-8-Transcript_name
Genes (8): CTR9, MEIS2, MEIS1, DMPK, MBNL2, DHX9, AGO2, GAPDH

Column: gkaf756_supplemental_file.pdf-9-Transcript_name
Genes (9): MBNL2, MBNL1, TEAD1, INSR, NFIX, MYO5A, SYNE1, FLNB, NCOR2
